Paper: PMC8159740 (part 1 of 6)
Source: Rummagene, which extracts columns of genes from supplementary tables. Genes are given as human symbols even where the study used another organism, and not in the table's order.

Column: 41380_2019_563_MOESM19_ESM.xlsx-Genes-a_Shered_genes_from_Olfactory_bulb_AD_AD_Control-Omim_with_Autism_and_ID_Fig_2b
Caption: table (red, AD—only mutations). Precise description of the genes can be found in Table **S10**  Supplemental Table S10
Genes (19): HLA-A CAPN2 KIF5C ANK2 HLA-DRB1 OFD1 AHI1 DYNC1H1 SYNE1 ANK3 PCNT SMARCA2 FMR1 CEP290 PHIP HLA-B ADNP ATRX SIRPA

Column: 41380_2019_563_MOESM21_ESM.xlsx-AD_AD_Control-Unnamed_2
Caption: tests discovered multiple DNA repair protein mutations with shared and unique brain distribution (Table **S15**)  Supplemental Table S15
Genes (5): TRIM28 ATM RAD50 MDC1 USP10

Column: 41380_2019_563_MOESM21_ESM.xlsx-AD_AD_Control-Unnamed_6
Caption: tests discovered multiple DNA repair protein mutations with shared and unique brain distribution (Table **S15**)  Supplemental Table S15
Genes (111): HUS1 TFPT ZBTB1 EPC2 ALKBH1 USP28 INO80 DEK FANCG SMARCAD1 CUL4A MMS19 USP7 SSRP1 RBBP8 CNOT12 TIGAR RAD21 PDS5A PSME4 BLM KDM1A TOPBP1 PRIMPOL SMCHD1 TRRAP RTEL1 FEN1 BCCIP ZSWIM7 EYA3 RAD23B DCLRE1A HELQ DDB2 HSF1 REV1 WRAP53 RECQL4 XRCC1 SMC3 SPIRE1 MLH3 MGME1 XPA NBN INO80C RAD1 ERCC3 SMARCAL1 PNKP XPC POLK SMC1A TAOK3 ZFYVE26 POLN SMC2 UCHL5 UVRAG KDM2A CDC5L TMEM161A ERCC1 RUVBL1 RECQL WRN KIN TOP2B RIF1 RAD23A PRKDC KAT5 SMG1 MRE11 USP1 NPAS2 PML FAAP20 MSH2 RAD51C DDX11 WAS RNASEH2A UIMC1 RMI1 CDC7 SIRT6 FIGNL1 ERCC5 SIRT1 OGG1 SLF1 RFC1 RUVBL2 RPA1 PMS2 REC8 RAD51D STUB1 CDK7 MBD4 CUL4B PARP10 PARP3 LIG4 RECQL5 FAN1 REXO4 RRM2B TTC5

Column: 41380_2019_563_MOESM21_ESM.xlsx-AD_AD_Control-Unnamed_7
Caption: tests discovered multiple DNA repair protein mutations with shared and unique brain distribution (Table **S15**)  Supplemental Table S15
Genes (6): ATRX USP47 PARP1 REV3L APBB1 VCP

Column: 41380_2019_563_MOESM21_ESM.xlsx-AD_AD_Control-Unnamed_9
Caption: tests discovered multiple DNA repair protein mutations with shared and unique brain distribution (Table **S15**)  Supplemental Table S15
Genes (21): WDR70 RAD54B ETAA1 CDC14B MNAT1 HUWE1 LIG1 CEP164 PDS5B MSH6 NIPBL SPIDR MUTYH POLE NEIL1 HERC2 PMS1 FANCL SMC6 ZMPSTE24 FTO

Column: 41380_2019_563_MOESM21_ESM.xlsx-AD_AD_Control-Unnamed_10
Caption: tests discovered multiple DNA repair protein mutations with shared and unique brain distribution (Table **S15**)  Supplemental Table S15
Genes (18): MORF4L1 POLB SETD2 RAD18 UBE2V1 PALB2 USP3 GTF2H1 RNF138 POLA1 ATR POLI POLG2 RNF169 CHAF1A NPM1 FMN2 USP51

Column: 41380_2019_563_MOESM17_ESM.xlsx-Sheet1-Unnamed_1
Caption: all identified mutated genes in the four brain areas with cytoskeletal genes (Tables S3–S6a,b **S8a**)  Supplemental Table S8b
Genes (275): PJA2 MARK1 PREPL PARVA FYB1 CFAP44 POU6F1 BCCIP KLC4 CPAP VPS11 ACTB DAG1 MAST1 AXL CEP192 PPP1R12C PCLO CIB2 PLK1 RAB28 MYO1E TUBB4A HIPK1 KLC2 IFT74 GEM RIC8B HOMER2 ANTXR1 CCDC124 CEP68 TACC3 HAUS4 PIN4 TRAF5 COBL NCALD TCHP DNM2 TAOK2 SSH1 FANK1 KLC1 DYNC2LI1 WDR19 YEATS2 MYO9B KCNQ2 TUBB3 SIPA1L3 LANCL2 MYRIP PFN1 SHROOM3 CDK10 SPDL1 DNAH1 INO80 TTC28 NEIL1 MSRA POC1B PALLD STOX1 DCTN5 ARAP3 PDLIM1 APBB3 PAFAH1B1 ODAD4 PDLIM5 TBL1XR1 KIFAP3 GPHN UVRAG PACSIN3 ARL6 CSPP1 PCM1 PRKCQ FHOD1 STK39 ILK SYN1 SHROOM1 MAP4K4 EPB41L4B MIB2 CROCC MAP7 DNM3 FAM107A RAD18 CAPN1 HSF1 MAP7D1 PPP1R18 RILP CAPZA1 PKD2 NEFL RABGAP1 ARHGAP21 RAB27B BBS4 CCDC28B PCGF5 TNS1 GSK3B SLC8A1 CNTROB GDPD2 DTNBP1 AKAP1 AP1G1 NEDD9 ACTR1B STK38L MYLIP PPP1R9B TADA3 MYO10 CAP1 CDH4 CDC42BPB KIZ HAUS6 GMFG EMD CAPN3 ALKBH4 ALS2 BBS2 HSPA8 CDK5RAP2 CALCOCO2 NEK6 IFFO1 CDC42SE1 PLEKHH3 ARL6IP5 RAD51D KPNB1 PDLIM3 JMY PANX1 DIDO1 MX1 NOS3 FCHO1 VPS16 TRIP10 CEP70 CLIP3 PDE6D FSD1 PTPN23 TBC1D30 PTPRN TNKS NEFM ARL8B SPTB MYO1C KIF6 HDAC3 WIPF1 SBDS TRIM36 KLHL42 KRT222 RANBP9 CYFIP1 SARM1 PDE4B PRNP MECP2 CFAP221 ODF2 PGM1 PXN BAG3 CORO1A CDK5 BBS7 SAXO6 VMAC MYO16 DNAJA3 LYN BCL2L1 ADSS1 AGBL4 CTTN HSPA2 CRK B9D1 IFT27 CIMAP3 KLHL22 TIAM1 SHANK3 CACYBP SSH3 DNAI4 RAB6A CAMK2B RILPL1 DDAH2 GIPC1 GPSM2 CORO1C WIPF2 ZFYVE26 IMPACT ADCY5 NCKAP1 TRIB2 MAPK14 ACTN4 MAPKAPK5 TRIOBP FMNL1 COBLL1 CCP110 ZFYVE19 KIF1A PKP4 MAPK8 SLC2A1 CTSC VASP PDE4D RHOBTB2 CCNA1 DDX60 PLA2G6 NCKAP5L STRBP FLNA CC2D2A KIF13B DVL2 PIK3R4 CEP89 MAP3K11 LMNB2 DHCR24 TFPT RPS6KA2 DPYSL3 PHACTR3 KLHL12 CEP57 AMOT FES KATNAL1 CABYR CDKL5 NDC1 NUAK1 WDR11 TCTN2 PSMD10 SNX5 SLC8A2 IKBKG OGG1 CGNL1 UBXN2B CDK5RAP3 CKAP4 TBCE KLHL4

Column: 41380_2019_563_MOESM17_ESM.xlsx-Sheet1-Unnamed_2
Caption: all identified mutated genes in the four brain areas with cytoskeletal genes (Tables S3–S6a,b **S8a**)  Supplemental Table S8b
Genes (1272): DNMBP PPP4C STK17B MYH6 KRT2 NES IFT25 PLK5 STX4 BAIAP2L2 ERCC2 OLA1 LRRC10 EPB41 ARPC4 DYNLRB2 LZTS2 ERMN TMSB4X SYNJ2 DLGAP5 ZYX EVPL KRT82 MAP6D1 MAD2L2 CD2AP MYOZ2 DGKQ FHL3 RASSF1 GCOM1 RFLNB MLLT11 KDF1 EML2 MIB1 MYO7A ONECUT2 UMOD SHCBP1L RAB11A KPTN DNAAF4 APOE CCR5 YPEL5 SGCE ABCB4 BCAS2 ACTC1 DRC3 CCDC61 ARPC5L SNAP29 TAX1BP3 CFAP263 TSKS MKS1 UPP2 FTCD CNP MPP1 RAE1 KIF18A TMOD2 RESF1 CGN BIRC7 EPB41L5 PKHD1 TMSB15A PLK3 GSDMC MRTFB CCNF ODF1 ACE TRIM63 FERMT1 CSRP3 EPS8 CCDC187 ELMOD3 NRAP KCTD6 DRC1 CTSG GPER1 MACROH2A1 HCK BRCA2 PPP4R2 AVIL SPEF1 HAUS8 ENAH VIL1 LARP6 TPPP2 TAF1A KIF27 FSCN3 S100A8 PHACTR1 STOM KRTAP19-4 LMNB1 CDC16 NME8 CARMIL2 ACTR2 VPS4A PTK2B KLHL21 CDK1 CDH12 KRT25 KRTAP5-2 VPS18 TUBGCP3 PATJ CDC42EP2 NLRC5 RAB22A KRTAP19-2 HSBP1 ADCY8 JTB CDK5R1 KRT9 CCIN GAS2L1 CDH17 MAPKAPK2 PGM5 KIF2B CABCOCO1 EGFR KRT84 EEF1AKMT3 CDKL2 KRT6A KIF26B TUBB1 SGCD RHOA WBP2NL KRTAP5-5 KRTAP7-1 OBSL1 SERP1 SSX2IP CBX3 NKD2 TOR1AIP1 MRPS23 ELAVL4 POF1B PPP1R42 B4GALT1 SLC4A1 HSPA1A MYBPH DYNLT2B EPB41L2 SAXO2 NOX4 CCDC68 INF2 KRT86 ECPAS DUSP3 ADAM8 SELE FHDC1 ACTL7B CDK6 CCT3 CRHBP AXIN2 SVIL VASH2 LRWD1 GC PCP4 BORA RSPH1 KIF23 DNAI3 AQP2 KRTAP5-4 SGCZ UCMA PPP1R9A CLIP2 ANK1 MYPN FBXO5 CFAP73 MYH14 KRT27 PPP2R2A KRTAP26-1 NDRG1 CCN5 KLHL3 LATS2 CCDC15 CDK2AP2 BIRC5 PPP5C PRC1 MASTL RASSF5 CEP128 SAA1 TNNI2 SHROOM4 AIF1L KRT36 MYH1 VCAM1 TXNDC9 CEP112 TTLL1 SKA3 GAN DEF6 DNALI1 USH1G ROR2 EXOSC4 KRT28 ACTR6 LCK TNNC2 NARF FOXA3 PKD2L1 MEFV KRTAP19-1 DNAI7 SPATC1 LDLRAP1 MTCL1 CALB1 OBSCN GAS2L2 ENKD1 FGD3 CDH26 CFAP157 CCDC38 PPP1R12B ASPM MYOZ1 CAPZA2 SNCB WASF1 EPPK1 PINX1 KRT13 MZT1 DNAH14 FCGR2B RHAG CFAP298 WRAP73 TTLL8 KRT81 MLF1 TYK2 TWF2 CCDC81 MAP10 SYTL4 SCN5A WASF3 ACTR8 CEP72 KRT77 RSPH9 AGBL1 CRYAB CCNB2 MYL1 KRT18 TRPC4 MYL2 NEK9 DEUP1 FMN1 STMN2 CAVIN2 MAPRE1 TTBK2 ABITRAM TRIM54 KRT19 SKA1 CCHCR1 SLC26A5 BICD2 IFT52 DNAH8 FRMD3 TRAF4 NCKAP5 FGD5 AAAS KRT15 NEK8 MYL11 PTPRC ABRAXAS2 CORO2A GNB1 RHO LRGUK GLI2 UBXN6 HARBI1 RASSF10 MYOT ATAT1 MAP2K5 SRPRB AKT1 AFAP1L1 TSSK2 ULBP1 CATIP TMEM216 RHBG KRT39 RTCB MYLK2 STXBP1 CETN3 GFAP SASS6 GSN PLEKHG6 CCDC77 SLC6A2 STOML2 CDC25B PRPH TOR1A CEP76 TAP1 SLC16A1 BICDL1 KIF20B DZIP1 CDK2 MPP4 IFT20 AURKB TMEM63B MYL3 CDC20 MYO1A SPAG4 TBC1D21 KY EXOC7 FAM161B TULP1 SPRY2 PFN2 POLR2C NDC80 CBY2 CDH3 CFAP20 MAEA KRT23 TUBG2 ECT2 TEC KIF1C TBCB SPTA1 FAM110C RFLNA XIRP2 FNTB FBLIM1 ZBTB49 ATCAY ARMC9 BCAR1 AURKC CCDC85B ABLIM1 SRCIN1 CTNNA2 DCDC2 EPB42 BLOC1S2 MYO3A MST1R S100A9 E2F1 CCDC102A RANBP10 PIP5K1C MTUS2 SYBU DNAH10 RMDN1 SRC ODF4 RITA1 RIMS4 NEK7 NEB CCDC8 CDC14A PHLDB2 MYL12B CAPZB GEN1 RAB3D RAB3C DNAH11 PRKCZ TPGS1 CCDC40 IFT57 RADIL XRCC2 SGCA CNN2 MYOZ3 TRPC6 TBCD HID1 KIF11 PYCARD AFAP1 TPM4 FILIP1 PSMA1 KRT35 TFAP2A KIF17 KRT26 CYS1 MED28 MAPK1 SNTG1 AGBL2 LAD1 MID1IP1 MYL6B JADE1 DSP LRRC45 CETN1 KRT17 KIF24 AK8 DYNC2I2 AKAP5 SORBS3 FRMD6 FCHO2 ACTA2 CTNNA1 TEX35 NOS1 PLS1 ABL2 FIGN TTLL10 DDR2 CIMAP1A TPM2 AMBRA1 LASP1 SLC34A1 LMOD2 GABARAP KRT5 FRMPD1 NME2 YWHAE AMPD1 SMAD7 LMNTD1 RINL S100A6 KLHL41 NPM3 SPATA7 WIPI1 DBNL TOGARAM1 TBC1D31 SKI BMF DNAL4 ARC DRC10 KLHL14 FXYD1 SNCG TPPP3 CAMSAP3 SAP30BP GSK3A CDH22 MVP MTA1 SLC25A5 CAMK2N2 DCLRE1B CIAO2B SAC3D1 TUBA1A SAA2 CDC42BPG PRUNE1 RP1 RP2 TAGLN SMTN IFFO2 FAAP100 NUP85 MYH2 RAB6B AKAP14 ADD2 RPS7 CCT7 KIF14 SMTNL2 VBP1 CIMAP1D DZIP1L MYH4 VAPA TEKT1 ANG DPYSL5 NUBP2 PITPNM1 NCOA5 FGD6 PARVG RIPOR2 KIF7 ABLIM2 ARPC1B CFAP184 DCP1A EVL NEDD1 CLK3 PCNA NOL9 ACTRT2 NHERF1 NSFL1C STMN3 CASP14 CDH6 CALB2 CYBA MAP2K6 MTPN SPATA32 NPC1L1 CCDC88B TUBB4B IRS1 FAM110B ARL3 DNAH9 CETN2 XIRP1 LMOD3 PTPN7 TTL FKBP4 VIM GAS2L3 BIN1 CFAP91 ARL8A ANKRD23 MAP2K2 MYO15A KIFC2 ACTN2 RGCC RSPH4A TBCCD1 DYRK3 RMDN2 TNNI1 FSCN2 SNTG2 SPICE1 CEP295 KRT80 PEX14 TRIM32 CHMP1A GAS2 TCAP CEP41 ITPRID2 JAK3 PKNOX2 TSGA10 CCNE2 INA ARPC3 NOS2 S100A4 KRTAP21-1 MYO7B RIMBP3 KRT4 SAXO1 ALKBH2 WIPF3 GLI3 TUBB6 KRT34 HAX1 EIF6 KIF15 KIF21B GTF2F2 HAUS2 RAB11FIP3 FUZ FABP3 DMTN PLK4 DSN1 YTHDF2 AFDN PINK1 ACTRT3 CCDC92 SPACA9 FBXW11 CNN1 NFKB1 PROCR CDK5R2 CFL2 DNAJC7 PROM1 EPS8L2 TUBA1B CEP78 RPS3 DYNLT3 RHOBTB1 FRMD7 BICD1 GNAI1 CDH15 SHCBP1 BFSP1 CCNB1 CDC42EP5 USP2 KRT72 KRTAP9-3 RHCG NLRC3 CDH1 HDGFL3 MYO18B FXYD5 EPS8L1 DCLK2 SYNE3 DNAH3 DES ACTR10 TPPP FGD2 CLMP ABRA CDH13 MYH7 KATNAL2 SYNPO2L PAWR EPB41L4A MARCKSL1 RILPL2 KCNA5 AK1 PIK3R5 KIF18B HDAC4 TUBAL3 ARL2 IQGAP3 RAD51 ODAD3 EVC FLOT2 HYDIN KRT8 DSTN NIT2 STMN4 NINL RAB3A TNNT3 DIAPH3 BRCC3 SH3KBP1 STMND1 IK CAPZA3 CEP152 SELENOS NDN PARVB MYADM TUBA4A DNASE1 NR0B1 TOP2A CIBAR2 RAC1 DPYSL2 BAIAP2L1 BRK1 RASSF3 POLR3H FRY MICALL2 CASS4 KRT76 TMOD4 RTKN TUBG1 CORIN TUBA8 NR1I2 BEX4 AMPH IFT43 LPXN VILL PLEK2 PPP2R5A CPEB1 PPARGC1A CCDC63 LZTS3 HCLS1 FAM110A CFAP100 RCSD1 CCDC141 DYNC1LI1 CENPQ TRPC5 DNAH12 CXCR4 HDAC6 CDH2 PTPRT UXT TEKT2 ANXA6 DDHD2 NUP62 NUDCD3 RIPK2 CEP295NL ALDOB ING4 MAPRE3 KRTAP8-1 PPARG KIF2C IFT46 KAT2A CTNNA3 ANKRD2 CFAP126 KLHL20 PKP2 DRC5 TMSB10 ACTR1A TRAPPC14 RAB29 ESPNL DRG1 ANXA1 NUDCD2 PADI6 ANXA11 CFAP251 ODAD1 REEP4 DYNLL2 SNPH NDOR1 LDB3 KRTAP12-1 RAB11FIP5 CARMIL1 KRT31 CENPV ACTN1 SKA2 SPTBN5 IGF2BP2 ACTRT1 MYO1H BFSP2 TSGA10IP HOXB4 TAF5 DCTN4 ABI2 FRMPD4 DRC7 RIN1 ARPC1A CCDC39 PVALB MID2 BRCA1 MAP2K1 ODAD2 KIF19 ACTG2 TTLL6 KRTAP16-1 GNAT3 KRT79 MLPH PPP2CA DNAH5 CLIC5 BOD1 SHANK2 DCAF12 HSPB1 DIXDC1 HASPIN KAT2B KRT12 KIRREL1 RELL1 DRC4 ACTL7A MYBPC2 COTL1 PTPN3 SCIN STN1 AJUBA CDC42EP4 MSRB1 CAV3 PAK1 BYSL ESPL1 SGCG TPX2 CFAP300 SPATC1L FGD1 TRIM46 ACKR2 TUBA1C CCDC88C BCL2L11 DBH CLRN1 CEP126 GNAI2 KRT24 NPFFR2 ABCG2 PARD6A CEP55 NEIL2 TTLL9 PLEKHA7 DISC1 TTI2 MISP LIN7C USH1C GCK DCAF13 CDCA8 MYL12A KRTAP29-1 CENPU SNTA1 LLGL2 RP1L1 SPAG16 IGBP1 KIF26A RPGRIP1 ANKRD1 LCA5L TNNT1 AURKA SPIN1 PQBP1 ID1 AP1AR RAPGEF3 FGF13 TUBB2B VASH1 ACTA1 PRKN DIS3L KASH5 BAG2 EVI5 CLXN SPAG17 RAB3B RAB11B SGO1 TSG101 KLHL17 MRTFA ATF5 PPP2R2B KLC3 KNCN FERMT3 CDC6 SLC6A4 IFT38 TRAK2 KIF9 PDLIM2 CDC45 PFN4 ANXA2 CNN3 RGS14 GLI1 KPNA7 KRT71 HOOK2 DRC11 HPCA AUNIP SACK1D CEACAM1 PICK1 NR1I3 PSTPIP2 DLG1 PDLIM7 MARVELD1 BUB1B LRRC7 DCTN3 PHF6 RND1 CCT5 ABI1 MAP1LC3A CBY1 GYPC TNNI3 DNM1L GTSE1 ARHGAP4 MICAL2 CORO1B SGPP1 MYLK3 NRP1 KRT32 PTGES3 KRT1 UNC5C GCSAM MYL4 CFAP61 BMP10 DCDC2B B9D2 CEP131 TRIM67 USH2A RHOF ACTN3 TNS4 ACTBL2 MYBPC1 TWF1 EHD2 MARK4 CCNB3 H2AX MYH3 ACTL9 PSEN2 GYS2 FRMD8 DOCK2 PRKAR1A CCDC120 PRICKLE3 IFT56 RTRAF ACTR3B BLOC1S6 TNNC1 RAB25 ARL4C NOD2 ARPC5 DUSP22 MYO3B ERCC6L2 KLHL1 MYOC RAC2 EVC2 LRRC26 SPOUT1 MAP7D3 ESPN KCNC3 TUBB PLA2G3 WDR62 TSEN2 CIB1 AK5 ADCY10 TPM1 ANKRA2 MAD2L1 TGFB1I1 CCNE1 SACK1H ZMYND10 KRTAP3-1 FSCN1 SH2B2 PTP4A1 INCENP REEP1 WDR35 ENC1 REEP2 MYBPC3 PRKACA RCAN3 NDEL1 KIF20A FNTA PPP2CB ANKRD53 FBXL13 CPLANE2 CAPG IQGAP2 OCM CHEK1 ROR1 MACROD2 NEURL4 ZC3H12A GNB3 KRTAP19-5 HFE FARP1 KIF3C ITGB6 KRT75 CDC42SE2 NUSAP1 TXNDC2 EPB41L1 TTLL5 WHRN CLIC4 NEK2 LZTS1 MYO1G AKNA HSPB7 CFAP206 PNP SNTB2 SYNPO CKAP2L OPRM1 TENM1 SGCB DVL1 TCTN1 KANK4 CENPF HEPACAM2 TULP3 PSTPIP1 CCDC13 CAPN6 SNTB1 DTL HECW2 WDR54 HOXC8 PLEKHH2 SPIRE2 SYCE1L PLA2G4C HMMR KRT20 EPS8L3 ANXA8 NEXN KIFC1 SMTNL1 CORO7 POC1A CENPE DCTN6 PTPN20 CRMP1 DNAJB13 BECN1 DCDC2C KEAP1 SCTR CCDC116 KRT10 DYNLL1 DYNLT4 CFAP54 KRT7 MYOM3 MSRB2 PDCD6IP CCDC69 TRMT10A SPTBN1 CEP85L PCLAF NDE1 KANSL2 PLEKHN1 SKAP1 FGR GNAI3 CBY3 DNAJA1 PAX2 SLC7A11 ENTR1 NPHP4 KRT33B ARHGAP6 RPP25 SKP1 GJA1 FBXO31 DNAAF2 SHROOM2 NME1 MCM2 PDE6G MYH8 KRT73 MYL7 BIN3 TMEM63A AIF1 NEK4 TMEM201 HOOK1 WDR73 DNAH2 PDCD5 SCNN1A WASHC1 KCNA2 KRT85 SAG TCP11L1 TUBB2A WASF2 CDC42EP1 WDPCP TTLL13 PFN3 CHP1 KIF12 TLNRD1 KRT16 RAB27A TTC23L STX1B CACNB2 CTTNBP2NL SNX4 ATF4 LSP1 NUDT21 MAP1LC3B DIAPH2 NOTCH3 MYL9 RELB HSPH1 UNC119 KIF4A VANGL2 TRPV4 WDR13 FGD4 RAP1GAP2 APEX1 CDC42EP3 CEP44 KRTAP5-3 HYLS1 MMP14 MAPK15 NPHS1 STMN1 PSMB5 KRT14 KRTAP6-2 PHAX KRT33A KRTAP5-1 SLC8A3 GMFB RAC3 SHTN1 DYNLT2 SMAD2 CIBAR1 CSNK1D MAP3K1 KRT40 KRTAP19-3 MYZAP RCC2 RAPSN CDC42 RARA TMUB1 CCDC50 CTNS

Column: 41380_2019_563_MOESM17_ESM.xlsx-Sheet1-Unnamed_3
Caption: all identified mutated genes in the four brain areas with cytoskeletal genes (Tables S3–S6a,b **S8a**)  Supplemental Table S8b
Genes (562): RIMS1 SLC1A6 E4F1 PSKH1 TRIM59 JAKMIP3 PIBF1 MAGI2 WASL ALG2 CCDC88A CEP104 PLEC CEP20 BCAS3 ODF2L GRIA1 WRN ADGRV1 FKBP15 NR3C1 TERF1 DYNC1I1 APBB1IP CHAMP1 KMT2E TLN1 SIRT2 ARFGEF1 DNAH17 ARHGAP39 AKAP9 APBB1 ANK2 KNTC1 ATG7 TACC1 MYH7B SLAIN2 ARHGAP32 ATXN7 MICAL3 ZW10 PHACTR4 FRMD4B FHOD3 FLNB CEP43 KIF5C TBC1D7 ATP6V1D CEP170B HNRNPK SETD3 CEP290 TUBGCP5 MTSS1 CLASP1 EFHC1 ACTG1 GBP2 CDH18 CTNNB1 NUMA1 CALD1 LMO7 CCDC6 WDR44 TUBGCP2 CLIP1 CCDC146 EML6 MICAL1 NEFH FLT1 RAB11FIP4 ROCK1 INTS6 ADGRB2 CCDC66 MSN SMARCA2 CEP57L1 PRPF19 TUBGCP4 AKAP13 CRIPT MTUS1 CACNA1C IFT54 SGIP1 DYNC1LI2 RPGR DRC8 FRMD4A CTDP1 GOLGA2 TUBGCP6 MYC SPECC1 KTN1 OSBPL10 SPEF2 PTPN21 CDH10 HSP90AB1 RASSF7 CKAP2 RBBP6 SPTBN2 GAPDH CTSH POLB MAP6 TBCA OPHN1 ATP6V0D1 CDK7 CEP162 RAB3IP KBTBD8 EIF3A MPP2 VRK1 ABLIM3 ADD1 INPPL1 BNIP2 TBCK IQGAP1 SIPA1L1 SFI1 CEP85 SPECC1L PPP4R3A SMAD4 PARP4 CIRSR RMDN3 AHI1 FLII MYL6 HAUS1 RAPGEF6 VCL HAUS5 SWAP70 FLNC KCNC1 KIF13A ARHGEF2 CAMSAP1 GNG12 SDCCAG8 MARCKS FERMT2 CDK16 UNC13A ARHGEF18 DRC2 CAPN10 SSH2 CAP2 VPS41 MCM3 MYH9 BRSK2 HYPK LCA5 ORC2 TMOD1 AATF ADD3 TNNT2 H1-0 CDH8 TPM3 APPL1 KIFC3 SNX6 CORO2B LRRK2 MAP9 CEP120 CFL1 PPP2R3C TPT1 HAUS3 WDR47 ATG5 EEF1A1 DCXR CLU MAK VPS4B ATP1A1 PPP1R12A NIN RAB10 CEP83 CTTNBP2 BIRC6 RPGRIP1L DAXX CACNA1D APP LATS1 MAPK8IP1 MYO1D CDC7 DAAM1 MPLKIP TACC2 DAPK1 ARHGEF10 CBX1 PHF1 NFE2L2 PTPN4 CEP250 DYNC1H1 CUL7 STAG1 NOSTRIN GRIA2 KIFBP POC5 TBCEL RAD23A TOPBP1 PRKCB SCYL1 LCP1 AGTPBP1 CHD4 NCOR1 JAK1 CDH20 TTC8 TMOD3 DYNC2I1 PARD3 WHAMM ALDOA INTU SPTAN1 EEF2 NPM1 CAPRIN2 REEP3 SYNE2 SYNM SPAST RANBP1 MPHOSPH9 NSUN2 VAPB BBS9 CEP19 FMN2 KLHL27 PLK2 HIP1R SPIRE1 PCNT TCP1 PSEN1 CNOT12 AHNAK PPP4R3B CLTC RUVBL2 HNRNPC PRKCI TNIK MYO9A IFT80 LRPPRC CIT IFT122 CLNS1A SLF1 LEO1 SESTD1 EML4 SNCA MFN2 ATM CLMN ARHGAP24 MAP4 AKAP12 UACA TEK IST1 KATNB1 TSC2 HSP90AA1 MAPRE2 EML1 STIM1 DIAPH1 ARPC2 NF1 JUP PLEKHH1 MYO1B CCT4 TTN KAZN PTK2 DYNLRB1 SRA1 STAU2 ANK3 PLS3 RAB8A TTLL4 MAPT FLACC1 CHD3 DDX11 CDH7 FBF1 INVS GABARAPL1 LRRC49 GNAS CYLD DNAJC24 FBXO25 YES1 MMS19 IVNS1ABP FAM161A PEAK1 SMC1A LIMA1 C2CD3 KIF3A MAST2 ALDOC IFT88 MAD1L1 ANKRD26 LMTK2 LIMCH1 MCPH1 JAK2 CCSER2 PRKCE CC2D1A ANLN CCSAP MYH11 TUBE1 SYNE1 TTC17 USP20 LYST RIGI FARP2 NSMF MYCBP2 SSNA1 UBR4 DCX BAIAP2 PTPN13 FMR1 FRG1 LRP8 MARK2 MYO5A TBL1X RBM39 DENND2A DST ITGB1BP1 TADA2A PPL SETD2 ABL1 EML5 OFD1 DYNC2H1 VAMP2 RALA TRIP4 SCLT1 CSNK1A1 MAP2 EYA3 NICN1 SLMAP NUBP1 PXK WAS CDC14B EPB41L3 CKAP5 SPTBN4 PKN2 IFT140 CLSTN1 ACOT13 TSC1 NUDC BBOF1 MAD2L1BP SORBS1 TNKS2 CCT2 CCDC181 JAKMIP1 KATNBL1 SLAIN1 RAB39B STAG2 APC2 KIF21A KIF16B MYO1F CEP97 FNBP1L KIF3B SNX10 SLC30A9 KIF1B DRC9 SPAG9 MAPK8IP2 ROCK2 DMD TOPORS FNBP1 ARHGAP26 DDX6 SYNJ1 LRRCC1 SORBS2 DLG5 AXIN1 CEP170 PLEKHM2 PRKACB ALMS1 FLOT1 DYRK1A IRAG2 RAB5A CLASP2 NME7 BSN VEZT OPA1 STARD9 RPRD1B HERC2 ATG14 ITSN2 MYH10 CDC42BPA TRIM2 TTLL3 MNS1 RTTN DNM1 UBXN11 ADNP BBS5 TPR HTT PMS2 TARS1 DNAL1 GAS7 DLC1 MACF1 RIMS2 UPF3B FER TRIM9 TNNI3K DCTN2 TTLL7 NRCAM ITSN1 CDC27 IFT22 RAN IQCB1 SYT11 SH3PXD2A CCT6A PDE4DIP SPATA6 MAP1S INPP5E IFT81 DBN1 TBCC NPHP1 CEP350 NAV3 MPRIP RRAGD TLN2 RABL6 CDH5 UTRN MYOM2 RDX NEK1 RNF19A ACACA SS18 TTLL11 CAMSAP2 NAV1 EZR MYO6 TLK2 ATG16L1 ARL13B BCL10 LMOD1 ERC2 CCT8 RACGAP1 ASAP1 MYLK TAGLN3 MDN1 SMC3 CCDC78 AGBL5 CILK1 CEP164 MAP1A RIF1 RAB14 MTSS2 CDH9 APC MYOM1 KALRN SPAG8 ARHGAP35 RANGAP1 CAPN2 KCNMA1 SAMD14 TMEM214 RGS2 KRIT1 WDR90 TPGS2 MAP1B ABCA2 USP33 RPS6KA1

Column: 41380_2019_563_MOESM17_ESM.xlsx-Sheet1-Unnamed_5
Caption: all identified mutated genes in the four brain areas with cytoskeletal genes (Tables S3–S6a,b **S8a**)  Supplemental Table S8b
Genes (1708): B3GALNT2 SYS1 SPG21 MSI1 SLC4A11 ANKRD27 TCFL5 MORC2 MANBA PGGHG WDSUB1 MAP2K3 ZNF557 VWF FAM13B TIAL1 METTL14 LSR FERRY3 FIG4 YWHAZ STK11IP RNF215 TP53BP2 RNF138 CBFA2T2 PYDC1 PHRF1 ZNF678 HNRNPR BAP1 RAD1 ACADS H1-3 ZNF653 PIKFYVE DDB2 WDR74 LRSAM1 KARS1 SNRPN RPLP1 P2RX4 PCNX1 ARFRP1 GLIPR2 UBA6 ZNF117 THADA KRABD3 DNHD1 GABRD NECAP2 JHY SMG1 TP53I11 TRPM2 HINT2 GEMIN6 THOC3 WWC3 TRIM25 ZNF667 TMEM179 TOM1 ZNF415 PISD DRP2 ZNF420 GDF11 ZNF397 TPST2 ATMIN SLC25A3 YPEL1 SLC12A6 SYT4 ZBTB44 EED SETD1A HS3ST2 RPL18 ZNF516 RTL5 LDHD MMP17 RNF13 LIMK1 PODXL2 COX7C CD276 DUS3L EXT1 JAG2 BRWD1 RPL31 TMEM120A CALM1 RAB32 PPP1R16A TGFBR3L SVOP TAS2R13 SPRY1 TBKBP1 DHX8 RBFOX1 EMP2 SLC25A11 CARMIL3 PIAS3 NLK DHX58 ABHD12 GTPBP2 GALNT8 COQ5 YIF1A GPC4 ELAPOR2 NCKIPSD IL1RAP EWSR1 IL17RC ATP2B2 CNDP1 KLF13 ZNF432 QRICH1 COL6A2 SOCS2 CSAD DNAJA2 NUP50 TMEM167B SPSB3 SAT1 NFIC TAC3 DDX31 KDM2A CXCL14 ATL2 DENND6B EPG5 ZNF589 CCDC191 NOMO1 TFB2M WDR83 MYORG TAP2 FURIN POMGNT2 SIDT2 ZNF410 ABHD10 RASA2 PEX7 YTHDF3 RMND5A HSD17B14 NEGR1 KHNYN MRPS22 ZNF687 RALY MMD SDHAF2 MAF SREBF1 PCBD2 ZNF579 FAM163B BOC B3GLCT DDX52 TLE3 DENND11 SUPT16H TP53 GPR137C MFN1 RNF5 PRKG2 RASA1 CAPN5 FOXRED1 TSSC4 FGFR3 TMEM125 TGIF1 SEMA4C TLE5 GARRE1 SNRPA NOL4L SLC2A6 PFKL MDH1 ENOX2 MAN2C1 GALNT17 GRIA4 RPA1 AHCYL1 CITED2 SORL1 CCDC22 TMEM120B MTHFR BRD3 IFIT5 AGRN COL16A1 MYG1 FAM168B ZNF138 OXCT2 ZNF576 CX3CL1 SLC29A1 NMI DPP10 GLT1D1 MGAT4A STXBP3 RNF19B SLC7A4 RBM10 PTPRJ SAMD4B PPP3CA ZNF142 SLC3A2 DONSON FLAD1 POU2AF3 RABGGTA SLC68A1 GRWD1 PHLDA1 PELP1 PUS7L CKMT2 TSHZ1 MED20 CNTN3 SASH1 EBPL MAPK9 PCSK6 B4GALT4 NAV2 COPS9 MFSD6 CHMP7 MTHFD1L NBPF15 ZNF559-ZNF177 PCNX2 PPP1R3F ICE1 PPM1J TNS3 ADRM1 GAL3ST3 RASGRP3 ZNF48 FBXL2 DEPDC5 HLA-DMB PAXX ADGRL1 ZNF558 RECQL4 QPRT GZF1 TGFBRAP1 FAAP20 COPB2 DOCK9 ZNF536 ERBB2 TLCD3A SOD2 CPOX COL21A1 MEF2D TOR1AIP2 CIPC CHN2 SCARF1 MBTPS1 LRRC47 POGZ TBC1D16 CDS2 ZNF331 POLR1G SHLD3 PSD GLRX DUSP10 DMXL1 GRIA3 PPP1R15B YAE1 TBC1D4 RPP38 DCAF6 HSD17B1 DDAH1 ADCY2 DHX37 RHOG SUSD6 CAMK1D SHANK1 BLZF1 KCNT1 SUSD4 CALML4 PCDH10 HNRNPD PI4KA RNF4 SLC25A29 RLIM GABRG1 ADAMTS10 RUVBL1 XPNPEP1 EMCN ZNF254 TSFM RAD51C GPR22 MAOB XAF1 PNPLA2 ACCS USP3 U2AF1L4 CYP4X1 CALHM2 BAG6 CPD RRP1B ZNF836 PEX39 RAB3GAP1 NPIPB15 HK2 LRP2BP MAP3K7 GSTM1 TTC38 SIAE RABGAP1L MORN5 LMBR1L KDM6B ARPP21 GRM5 TIPARP PIANP ACSL5 ACVR1 SVEP1 JCAD SH3YL1 ELL2 MRPS2 CCDC74B PRKAG2 ZIC2 RIC3 NCEH1 PPM1G B3GALT4 EOGT ZBED6 SIGMAR1 GPR180 GASK1B GJC2 FDPS SPTLC1 GALNT2 ABTB1 SLC19A1 SNX7 TASOR ZFHX2 CASP9 MAF1 FBXO44 ZNHIT2 OAS1 AMD1 SLC22A5 R3HCC1 ZBED1 VARS2 ERF SV2A PLAA CMTM5 RRS1 AFAP1L2 TIMM21 ATP5MK RNF181 RNF14 UGCG RHPN1 NOD1 ZNF662 PSMD2 OTUD7A SLC9A8 KCTD4 FAR1 CHMP4A ZNF521 CDK12 ASB6 CCDC142 EVA1B COQ10B RDH13 ZNF263 RAD21 IFT70A CHST12 GPRC5C NOL6 MOB1B MGAT5 MFGE8 PLP2 MTMR4 BLNK DGKA FXR2 ZC3H18 PTCD1 ACAP3 SLC37A1 PHF5A ZNF827 LMTK1 WBP1L CIART PRDM16 TMEM185A ZNF684 ITFG1 PALS1 HOMER1 AP1G2 H2AZ1 LRRC8B METTL22 RNF112 CACNA1A PDZD2 C16orf86 HS2ST1 GALNT13 FCHSD1 SBF2 PAMR1 ZNF592 TMEM70 ZNF547 PPP2R5C TMEM106C ME2 DMAC2L PTCH1 RHBDF1 CTDSPL CD33 NAP1L2 LRRTM2 INTS9 DDX19B BRD4 LRRC73 KCTD9 TMA16 PABIR1 IGFLR1 UTP23 PLTP SND1 SYTL2 EDEM2 VPS28 CHD6 RIPOR2 EHBP1 BBC3 RXRA SMIM43 TDRKH OLFM3 FCHSD2 MED18 FBXL17 NCBP1 IFIH1 TMEM163 HPF1 MAPK11 ROS1 ZNF391 SDHAF4 RPS14 ITGA8 P3H3 TEX10 RAB18 HCFC1 NAXD SSRP1 SLC39A3 ST8SIA3 SH3RF1 INPP5A DMKN FBXL19 PARP10 CASC3 AJM1 SLC24A3 VEZF1 ADGRA3 POLA1 PSMD9 CARD19 ADAMTSL2 CEBPB CHCHD10 EGLN2 CLCN3 GTPBP4 PON2 SLC9A6 TNPO2 FBXW2 HERPUD2 SNUPN LARP4 FAM220A EXOC2 CHKB HIF1AN MITD1 AMN1 HDIP1 WDR24 TMEM53 HCFC2 DOCK7 RPS6KL1 ZNF227 ABT1 GPX3 ACAA1 KAT5 DERL1 PTPRE GPD1L TMEM140 STK40 ACOX3 MIGA1 SLC25A4 RPL7A NDUFB2 ADK SULT1C4 ATG9A VCAN MXRA8 TMEM39A ZBTB1 KCNAB1 MUC20 ARFIP2 ZNF423 UGP2 PTPRO NISCH GPX1 BCS1L POLA2 DNAJC21 DR1 TCEAL9 KCNQ5 TANGO6 GPC1 TRERF1 SLC30A3 COQ10A CYP2J2 NT5DC2 BIVM HECA STBD1 GTPBP3 HMBS ZNF76 SCN2A WDR45 HTR1A OSBPL7 MGAT5B ZNF350 OSBP2 ATE1 TNIP1 QRSL1 EMX2 CCDC186 NFKBIB RETREG2 TACO1 MTX1 FIZ1 FGFRL1 ICAM1 RNF40 ZNF197 PRRC1 INKA2 PAQR4 KCNH2 PNPLA7 PEBP4 IFRD1 ALG3 ITPR3 PPP3CB ZNF444 GABPB2 RBKS GPR162 IGSF3 FASN FBXO11 FAM221A DDIT3 LRRTM1 USP8 CIDEB COL19A1 CRIP2 IVD APEH HEATR5A AKT1S1 EPCAM PRMT7 EFEMP1 PDCD2 GMPPB BAHCC1 NUDT12 TCOF1 TTC5 AZIN2 ZNF26 TSC22D1 ARRDC4 EPN1 MTDH ERI1 MYCBP APIP DOK1 C10orf90 CXorf38 SEC13 RRAS2 ECE1 ABCC9 COQ3 GSDMB C7orf25 SLC26A6 EIF2AK1 RO60 CDAN1 ZNF512 GALNT6 MPP3 GDAP1 CSF3R FYTTD1 CD86 ZNF224 FCGBP P2RY13 STARD3 C11orf96 UQCRC1 PRRT1 USF2 SEC23B ARRDC2 SLC35B3 RSAD1 AP3M2 FUT8 FGF14 OSGEP MORC4 DEPTOR FYCO1 COA7 LIX1L DLG2 NRXN2 SFXN4 WWP2 NCAPG2 SERPINF1 TAF4B C1orf174 IMPDH1 POLR1A POU3F2 PGAP6 PLD1 IL17RA POLK AKAP6 ELOA SOWAHA LDLRAD4 CASK ADAM23 NAMPT RHBDD3 UPK3BL1 HMGN4 ZNF41 NT5E C1QTNF1 AASS PCNX3 ACACB ABCD4 SRD5A3 SH2D3C ITGB2 RPS16 HACE1 TMEM123 RHOT1 PNMA3 PPP2R1B FBXO32 ANKRD9 SUN1 SCRT1 DHX57 THBS3 SVBP LRFN3 FLI1 TLE2 LRRC23 THBS2 MDGA1 TMX4 ZNF615 AGAP3 PGS1 RANBP3L GIMAP8 EVI2A APPL2 NBR1 AADAT DNAJC18 ZDHHC22 MIPEP ORAI1 ARHGAP44 RPL5 KLHDC2 THRAP3 ZSCAN30 NDUFB4 THSD7A MTM1 PLA2G15 PTGES3L-AARSD1 PSPH ARID1B DENND1A SPAG1 ACHE STAC2 MON2 HENMT1 OSBPL5 SNX1 ABCA7 MLXIPL MAN1B1 PAGR1 FAM53B ROM1 TMEM177 PRDX3 ETFDH FAM81A NR2F1 PIM3 PTDSS2 C19orf47 PEF1 PIGN NPTX1 WDR82 KIDINS220 PDHA1 PNO1 PDE2A TFAM ZNF264 MSMP TNC IL1RAPL1 RPTOR VWA1 RPL27A CARS1 BICRA ZNF212 FAM227A ZNF785 RAB26 GNL3L SYVN1 COMMD4 MXRA7 DBF4 ZNF430 RBPMS STRIP1 CSRNP2 SNX27 TAF5L PLD4 NKIRAS2 SPATS2L GOSR1 SPATA2 NOL4 CRTAC1 CADPS SLC11A2 RPL13 ZNF213 NICOL1 HGH1 TANC1 LRRC34 PDE1C TOMM40L ANO3 RCCD1 EIF2B2 BCL7B NFAT5 ME1 USP9Y SPATA13 IREB2 PRRC2A FBXL18 DUSP16 NIPSNAP3A H2AC20 GALNT18 LGR5 NKX2-2 USP19 MRPL43 LRP12 PABPN1 PPIL6 MED26 TMEM98 USF1 HS6ST1 CHST11 GBA2 COL5A3 RASA3 MT-ND1 CCNT2 TPCN1 STX17 MDP1 KIAA0319 KLHL13 GUCY1A2 PLEKHO2 PRPF38A SLC20A1 GAB2 PPP1R1A RNF214 RPE PPP6R1 TM9SF1 TIA1 CTSZ KPNA3 TNFRSF10B C11orf68 ZBED5 UBE2S STX4 MCEE NCBP3 NTM IFI6 PILRA HSF4 ZNF320 ASPSCR1 GBF1 BRD7 RASSF8 CFAP68 NSDHL CARD9 CHERP VMA21 LEMD3 LRRC61 CCDC159 PHF24 LYSMD2 XKR8 PBLD SNRK GAK TXNRD2 NME6 MAN1C1 NYAP1 STRADA STK3 AP3B2 COG3 ZFP28 ANAPC4 CUTC PACS1 DHRS4 GON7 RAB24 PRICKLE1 XRCC1 DNAJC13 DPH3 TXNDC15 FAM219B RGS10 PIP4P1 SHQ1 SZT2 CD44 GAREM2 ANXA3 SLC20A2 HR CD53 UPRT C4A MASP2 MRPS18B PCDHGA4 ZNF746 MIF CFLAR CADM2 AGAP2 KPNA1 MRPS7 MYO15B VMA12 IL33R RAF1 MAN2B2 UROD PTPN9 LRBA NTNG2 MEMO1 RPS24 PCSK2 CUEDC1 GGT7 MOSPD2 MRPL24 BNIP3L C6orf120 TUFM BAG5 MSL1 C10orf88 C6orf136 GRIN2C KDM4A TWSG1 CAMK1G IGFBP4 ARHGEF7 MAGEF1 SUSD1 GGNBP2 D2HGDH DACT3 MRC2 MRPL21 AMPD3 AEBP2 AP3S1 LTBP1 ATXN1 IFNAR1 AUH FARSA MCAT TFAP4 IGSF1 TVP23A RBSN MAMLD1 NXN FECH ST8SIA1 CLDN12 NACC2 FCF1 RNF220 LRRC40 BAG4 COPS7A CASP3 NOMO3 IPO13 RTN4 LTBP4 GET4 SCAF4 DCAF4 EFTUD2 CIZ1 LIN37 KCNB1 USP51 SHF INTS12 ZNF346 TSPAN4 ZNF740 BET1 TRPC4AP ALPL KLKB1 SEC23A TMEM35A RASGRP1 VCPKMT SNX11 ACSM3 ZNF613 MED14 OMD RNASEH2A POLN TOP3A STX16 B3GNT4 MORF4L1 JMJD1C SP1 ATG2A MTMR1 MTFR1L IGDCC4 PKIA CD163 EAPP KCTD18 GRAMD4 MSMO1 THRB KLF6 GABRA2 ZEB1 MIER1 SYT7 ARHGEF25 NEURL1 PRR3 PGM3 RSPRY1 ENTREP1 SEMA5B CYP3A5 KIAA0513 DPY19L3 PNPO SUGP1 ABCA9 TRIM14 TSEN54 CHIC2 EHD3 STAG3 ADARB1 RNH1 ZNF195 SETD6 PDZRN4 TKFC ZNF701 ZBTB16 SGF29 TMEM255A TRIL ZNF672 IRF2BPL STXBP5 SMPDL3A PTOV1 ETV5 PTBP2 LAS1L DSE GIT1 SPHKAP SLC16A8 DCAF16 KMT5B SERPINA1 LSAMP PAN2 CTBS DCAF11 PLCD4 AQP11 LONP2 SOX21 KCNAB3 ARHGDIB DSCAM UCKL1 SLC9A9 PINLYP ZNF22 NOP2 PLPPR3 H3C10 SLC38A12 PRDX5 TAF1C HES6 FAM169A USP6NL MLKL S1PR5 WWC2 LHX2 KCNK12 BRICD5 ETS1 SMARCD2 DNAJC11 KCTD12 FDXR LCOR CHGA DAGLB LGALS8 MRPS27 UBA7 VCP KANK3 RFFL ESS2 SCARA3 LARP1 DISP3 KHDC1 PCYOX1L GHDC LMTK3 LGI1 NHSL1 EID1 SPG11 LPIN2 SELENON BPGM SDR39U1 SYK WDR36 TSC22D4 CSF2RA RPL37A TTC33 STAM2 GAR1 FAU SUMF1 LENG8 LEPR SPATA33 ZNF649 MFNG ALDH4A1 CTSK GPATCH2L DPP8 SRSF11 VPS13A ACO1 SYNGR1 ACTL6B ZNF44 LETMD1 TNFSF13 ANKRD24 PIGQ SKIC8 MRPL51 VGF TIMM8A CLPX CREM EZH1 PEX5L ERO1A ICAM3 TMEM164 H1-10 KLF9 PMEPA1 UNC80 MCUR1 OSBPL3 CWC22 NMNAT2 NUP160 TPP2 CCNC COL4A2 DNAJB9 SLC6A13 APLNR SLC12A9 BRD2 ENOSF1 CREB3L4 NALF1 FLRT1 ADCY9 CASKIN1 METTL17 AKAP8 ZSCAN32 NHSL3 FN3KRP MED17 PIGV ISOC2 VAV1 AMT TTC19 PLPBP PYGB WHRN SEZ6 ZZEF1 PRDM10 ABCC10 FHIP2B LYG1 DOLK MKLN1 RPS2 MSANTD3 KREMEN1 GPX4 MEF2C BCL2A1 STIMATE-MUSTN1 POLR3GL PRTFDC1 RNF2 FIGNL1 ZNF571 SEMA3B SCAMP2 OVGP1 SMAD3 FKBP10 POMT2 MPDU1 SMOX MCM5 NTRK2 LRFN1 PI16 USP14 TIGD1 IL18BP PDCD2L TFE3 CTSL GPR107 NOX1 INTS6L RALGAPA2 CFAP276 ALS2CL HSDL1 INTS5 XPO5 DOCK1 CYB5R2 METRN TIGD6 KLHDC1 HELQ LRRC8D ARAP1 ANO6 BAD PLA2G7 TESPA1 GPALPP1 DDN STAMBPL1 COXFA4L2 FDX2 ZNF544 DACH1 MAP1LC3B2 ZNF280D PDE6B PROS1 RGMA NOP9 PMPCB PPT2 CHD7 TEX30 SH2B3 INTS7 FRRS1L BTNL9 COL9A2 NAPG TP53TG5 GTF2I SMYD2 CDIPT ZNF333 CLHC1 PIK3CB MIER2 DYRK1B MYBBP1A PPIC HNRNPH1 MBNL1 KBTBD7 TMEM132A YEATS4 PCDHGC5 FANCG KCNA3 IRAK1 MORN1 SLC12A2 RAMAC ULK2 NCF4 REEP6 SIRT6 SOX13 CNOT3 PEX13 GAP43 RCBTB2 CITED1 NECAB1 CRB1 RAP2C NSRP1 SRSF10 ERLIN1 FSIP1 B4GALT5 LRFN5 CPAMD8 DLD VAC14 PIPOX CCDC152 CHLSN ZNF717 CHTOP FAM181A NUP58 SCRN3 TTC7A RPS6KA4 PANK4 SPARCL1 SMARCC2 PPP6R3 C12orf43 PUM2 UGGT1 PAQR6 ARAF IL3RA DSCAML1 TMEM187 ADSS2 OXA1L PLPP7 PYM1 VPS33B RCN3 NCKAP1L CPNE6 BCL7A NFKBIL1 FBXW7 PHLDB1 PEX3 PIGX INPP4A NOC3L JRKL NFIL3 HAGHL TAPBPL PTPN6 TTF1 ACTMAP STEAP1 KMT5A ZNF443 MLST8 LPGAT1 FPGS FSTL3 CREB3L2 UBE2D4 HPCAL4 SLC7A5 EIF5A MATK AFMID RSKR ZNF783 MTBP USP43 DENND4C MUTYH HECW1 FEM1A CD320 CUL1 DHRS9 TTC39B PEX10 ABCB8 BAZ2A ABHD16B PPP1R21 ALG8 SIPA1L2 PUS1 TF DOHH HSPBAP1 USP16 ZNF91 WDR6 APCDD1 C2orf81 ARHGEF4 KPNA2 ANTKMT KCTD1 HNRNPM VPS37D FNIP1 NEDD4 TMCO6 ZNG1A ANAPC1 SLC22A4 DNAAF5 RINT1 ANKRD54 SYNGAP1 PYROXD2 MB21D2 SEC23IP SRD5A1 SUCO SNAP47 RASAL1 CHADL ARHGEF3 GGT5 COMMD10 MRPS35 ANKRD10 DNER BRINP2 MCOLN1 SMAP1 LRFN2 TBC1D25 ZSWIM1 RLIG1 KDM1A MED21 RTL10 FAT1 EXOSC8 SDSL COQ9 EXD3 PRPF40B SPTLC2 GABRB3 MUL1 TLK1 JAGN1 CWF19L1 CCND2 TBC1D20 DSTYK PHC2 UBAC2 SDHA PRKRA CNIH1 GFUS IMMP2L ITGA7 RNF185 LSM14A EPHB1 PCDH8 SMC2 CFI TEKTIP1 B4GALT6 NPY1R LMBRD1 ST8SIA4 ANKRD30B MGME1 PCTP XBP1 TOM1L2 THAP9 UBR2 POU2F1 KRABD2 CNST MST1 SH3BP5L CBR4 CCDC12 TMEM161A BOK ARSD COQ8B SRSF12 TGFB2 NCSTN USP38 CRYZL1 ZBTB34 KCND2 RRN3 P2RX6 TMEM151A YPEL3 FOXP4 RGS4 STRN4 NRBP2 ARPIN NWD2 PCDHGB4 PRPF4 KCTD10 NPIPB4 JAG1 TMEM179B SCUBE2 HIF3A AP1M1 SIPA1 ELMO1 RAB21 RHOT2 TEAD4 RFPL2 TBC1D9B GNPAT FREM2 PACRGL IZUMO4 IFIT3 RNASE2 ASB3 SMNDC1 KLK7 IGF2R ALG12 RNF26 CACNB1 TOB2 CLPTM1L C1orf198 RPL9 CDKN1C WRAP53 CNTN2 ZNF25 EIF2AK3 HDAC5 INTS11 GIMAP7 USP5 PDIA3 SIGLEC10 TMEM108 RNF135 DNAAF9 LGALS9 PPA2 CYRIB LAMP5 SLC9A3 INPP5J TARDBP CAVIN1 FH NXPH3 DCLRE1A SCFD2 PRPS1 MRPL57 TMPRSS5 GPD2 PCDHGB7 CD37 ARRB2 SYT3 SATB1 RBM12B GDF1 WDFY1 MROH7 APBA1 AGL AHNAK2 SLC66A3 JOSD1 SLC4A4 KRABD4 SLC40A1 ZDHHC13 CLASRP OAT STX7 IDE HEPACAM GNAL HADHA
